Paper: PMC2717144
Gene lists read by software from the paper's tables and supplementary files (Rummagene). Names were converted to human gene symbols, whatever the organism studied; row order is not kept.

Column: ehp-117-1155.nxml--Gene_symbol_complete_name_GenBank_accession_number
Genes (5): B2M, CTSD, MYC, PGR, TFF1
